Source: Rummagene, which extracts columns of genes from supplementary tables. Genes are given as human symbols even where the study used another organism, and not in the table's order.

Genes (8): CD40LG, GAPDH, IFNGR2, IL17A, IL2, IL22, NQO1, STAT1
Column: tpa-109-1152.nxml-TABLE_2-Genes

Paper: PMC12180704
